Gene lists read by software from the paper's tables and supplementary files (Rummagene). Names were converted to human gene symbols, whatever the organism studied; row order is not kept.

Genes (48): DDIT3, E2F6, TRIM24, CCND1, SMAD4, SOX2, PPARA, MRTFA, NRIP1, NR3C1, NOTCH1, NFATC2, NFATC3, IRF3, TAF4, ARNT, CBFB, HSF1, CYLD, ATF4, CREM, CREB1, TP53, VDR, HTT, EBF1, MLXIPL, RCAN1, IRF5, ATF5, SPIB, NR1I2, RORA, CEBPA, RARA, CREBBP, STAT1, GPS2, IRF7, NR1H3, SRF, STAT3, GLIS2, PPARG, GFI1, HIF1A, SREBF1, ASCL1
Column: 41598_2019_45126_MOESM5_ESM.xlsx-TFs_Vm_vs_Vp-Regulators
Caption: Additional file 5

Genes (13): TP53, EBF1, PPARG, ASCL1, MLXIPL, NR1H3, CEBPA, RCAN1, HTT, GFI1, PPARA, ARNT, SREBF1
Column: 41598_2019_45126_MOESM7_ESM.xlsx-Genes_in_the_enriched_gene_sets-Activated_TF_in_the_comparison_of_Vm_vs_Vp_for_the_Reo_virus_infected_CHO_cells
Caption: Additional file 7

Paper: PMC6586939
